Paper: PMC12286034
Source: Rummagene, which extracts columns of genes from supplementary tables. Genes are given as human symbols even where the study used another organism, and not in the table's order.

Column: jox-15-00111.nxml-Table_1-GENE
Genes (33): AKT1 AR ATF3 BAX CASP1 CASP3 CASP9 CCNA2 CCND2 CIDEA ERRFI1 FADD FASN FOS HDAC5 IL10 IL6 KLK3 LTA MAP2K4 MAX NKX3-1 NR0B1 PPARG PPARGC1A PPARGC1B PTGS2 RIPK1 RORA TMPRSS2 TNFRSF11A TP53 TRAF3
